Source: Rummagene, which extracts columns of genes from supplementary tables. Genes are given as human symbols even where the study used another organism, and not in the table's order.

Genes (2161): ABCA13, ABCA5, ABCC1, ABCC5, ABCF1, ABCG2, ABHD12, ABHD17A, ABHD2, ABI3BP, ABL1, ABLIM1, ACACA, ACADM, ACO1, ACOT8, ACTN1, ACTN4, ACTR3, ADAM12, ADAM17, ADAM19, ADAM9, ADAMTS12, ADAMTS3, ADAR, ADCY9, ADD3, ADGRL2, ADGRL3, ADNP, ADRM1, ADSS2, AFAP1, AFAP1L2, AFDN, AFF3, AGO4, AGPAT4, AGTR1, AHCY, AHCYL1, AHI1, AHR, AJUBA, AK5, AKAP13, AKIP1, AKIRIN2, AKR1B1, AKT3, ALDH1A3, ALDH3A2, ALMS1, ALPK2, AMMECR1, ANG, ANGPT1, ANGPTL2, ANK1, ANK2, ANKHD1, ANKIB1, ANKRD11, ANKRD13D, ANKRD28, ANKRD44, ANKRD9, ANKS1B, ANKS6, ANO10, ANO6, ANTXR1, ANXA11, ANXA2, AP2A2, AP2M1, AP3M1, APBB2, APBB3, APLP2, APOLD1, APP, ARAP1, ARCN1, ARF3, ARF4, ARFGAP1, ARFGEF1, ARHGAP1, ARHGAP18, ARHGAP22, ARHGAP23, ARHGAP26, ARHGAP31, ARHGAP44, ARHGEF10L, ARHGEF18, ARHGEF28, ARHGEF3, ARHGEF37, ARHGEF7, ARID1A, ARID1B, ARID2, ARID5B, ARIH1, ARL2, ARL5B, ARL6IP5, ARL6IP6, ARMC5, ARNT2, ARPC1A, ARPC5L, ARRDC3, ARSB, ARSG, ARSJ, ARTN, ASAP1, ASAP2, ASCC2, ASCC3, ASF1A, ASPH, ASXL1, ATF4, ATF5, ATG14, ATG16L1, ATG16L2, ATG4A, ATG4D, ATG7, ATL1, ATOH8, ATP13A3, ATP1A1, ATP1B1, ATP1B3, ATP2B4, ATP5PD, ATP6V1A, ATP8A2, ATP8B1, ATP9A, ATRNL1, ATXN10, ATXN7L3, AVL9, AVPR2, AXL, AZI2, B3GLCT, B3GNT5, B4GALT1, B4GALT3, B4GALT5, BABAM2, BACH1, BAD, BAG6, BAZ2A, BBX, BCAR3, BCAS3, BCL10, BCL2, BCL2L1, BCL6, BCL9L, BCOR, BDKRB1, BDNF, BGN, BHLHE41, BIRC2, BIRC3, BIRC6, BLCAP, BLTP3A, BLVRA, BMAL2, BMERB1, BMI1, BMP1, BMPER, BMPR1B, BMS1, BNIP3L, BOD1, BOK, BRAF, BRMS1L, BRWD1, BSDC1, BTAF1, BTBD10, BTBD3, BTBD9, BTD, BTG1, BTRC, BZW2, C11orf68, C12orf60, C12orf75, C12orf76, C14orf132, C16orf95, C19orf53, C1QTNF1, C1RL, C1S, C1orf198, C2orf15, C5orf63, C6orf62, CAB39, CACNA2D1, CACNB2, CACNB4, CADM1, CALB2, CALD1, CALM2, CAMK1D, CAMK2D, CAMK4, CAMKMT, CAMTA1, CANT1, CAPNS1, CAPRIN1, CAPZB, CARM1, CARS2, CASP2, CAV2, CAVIN1, CBFA2T2, CBL, CBX3, CCBE1, CCDC137, CCDC149, CCDC186, CCDC50, CCDC57, CCDC6, CCDC80, CCDC85B, CCDC88A, CCDC97, CCN1, CCNG2, CCNL1, CCNO, CCNT2, CCR10, CCSER2, CCT6A, CD101, CD109, CD44, CD55, CD58, CD82, CD83, CD99L2, CDC123, CDC27, CDC37, CDC42BPB, CDC42EP2, CDC42SE2, CDCA5, CDH11, CDH13, CDH2, CDHR3, CDK12, CDK13, CDK14, CDK17, CDK5R1, CDK5RAP1, CDK5RAP2, CDK6, CDKL1, CDKN1C, CDKN2B, CDR2, CDV3, CEBPB, CEBPD, CELF1, CEMIP, CEMIP2, CENPN, CEP120, CEP162, CEP350, CEP57L1, CEP89, CERS5, CFAP251, CFDP1, CHCHD3, CHCHD6, CHD8, CHFR, CHIC2, CHID1, CHKA, CHLSN, CHMP7, CHPT1, CHRM3, CHTOP, CIP2A, CIRBP, CITED2, CKAP4, CLCN5, CLEC16A, CLIC1, CLIC4, CLIP1, CLIP2, CLNS1A, CLOCK, CLPB, CLPTM1L, CLPX, CLSTN2, CLUH, CLVS1, CMAS, CMTM7, CMTR1, CNBP, CNGA3, CNIH1, CNN3, CNST, CNTN5, CNTNAP1, CNTROB, COA1, COBLL1, COG6, COG7, COL13A1, COL14A1, COL1A1, COL22A1, COL24A1, COL27A1, COL3A1, COL4A1, COL4A2, COL6A2, COL8A1, COLEC12, COMMD10, COPB1, COPRS, COQ10B, CORO2B, COTL1, CPEB2, CPNE4, CPNE8, CPOX, CPPED1, CPQ, CREB1, CREB3, CREBBP, CRIM1, CRISPLD2, CRMP1, CRPPA, CRTAP, CSF1, CSGALNACT1, CSMD1, CSNK1A1, CSNK1G2, CSNK2A1, CSRNP2, CSTF2, CTBP2, CTCF, CTDSP2, CTHRC1, CTIF, CTNNBIP1, CTNNBL1, CTNND1, CUL2, CUL3, CUX1, CXCL12, CXCL8, CYB5R3, CYBRD1, CYC1, CYLD, CYP26B1, CYP4X1, DAAM2, DAB2, DAB2IP, DAP, DAPK2, DAXX, DBT, DCAF5, DCAF7, DCBLD1, DCBLD2, DCLK2, DCTN2, DCUN1D1, DDAH1, DDX10, DDX19A, DDX39A, DDX3X, DEAF1, DEF6, DENND2A, DENND2B, DENND3, DENND4A, DENND5B, DESI1, DGKA, DGKD, DGKG, DGKI, DGLUCY, DHCR7, DHRS3, DHRS7, DHX30, DHX38, DIAPH3, DIP2C, DISC1, DIXDC1, DLG1, DLG4, DMD, DMTN, DMXL2, DNAH2, DNAJB6, DNAJC16, DNAJC21, DNAJC4, DNAJC7, DNER, DNM2, DNMT1, DOCK1, DOCK10, DOCK2, DOCK4, DOCK7, DOK3, DOP1B, DOT1L, DPH6, DPY19L3, DR1, DRAM1, DRAP1, DRP2, DSE, DSEL, DST, DTWD1, DUSP16, DUSP28, DUSP5, DUSP6, DUT, DYM, DYNC1H1, DYNC1LI2, DYNLRB1, DYRK1A, DYRK2, DZIP1, DZIP3, E2F1, E2F7, EBF3, EBNA1BP2, ECE1, ECPAS, EDEM1, EDIL3, EED, EEF1A1, EEF2, EEFSEC, EFCAB14, EFHC1, EFHD2, EFNA5, EFNB2, EGFR, EGR2, EHD1, EHD4, EIF2AK3, EIF2B5, EIF2S3, EIF3H, EIF4A2, EIF4E3, EIF5, EIF5A, ELAVL1, ELK3, ELK4, ELL, ELOVL2, ELOVL5, ELOVL7, ELP1, ELP3, EML1, EML2, ENAH, ENO3, ENOX1, ENOX2, ENPEP, ENPP1, ENTREP1, EPAS1, EPB41, EPB41L1, EPB41L2, EPG5, EPHA4, EPS8, ERC1, ERCC1, ERCC6L, ERGIC1, ERI2, ERRFI1, ESYT1, ESYT2, ETFA, ETS1, ETS2, ETV1, ETV4, EVA1A, EVA1C, EVI5, EVL, EXOC2, EXOC4, EXOC6B, EXT1, EXTL3, F2RL1, FAAP20, FAHD2A, FAM107B, FAM114A1, FAM13A, FAM168B, FAM193B, FAM199X, FAM20B, FAM234B, FAM53B, FAM89A, FANCC, FAP, FARS2, FASTKD4, FAT3, FAT4, FBLN1, FBLN7, FBN1, FBN2, FBRS, FBXL13, FBXL17, FBXL2, FBXL5, FBXL7, FBXO11, FBXO21, FBXO32, FBXW8, FDFT1, FDXR, FERMT2, FGF2, FGFBP3, FGFR1, FHAD1, FHL2, FIP1L1, FJX1, FKBP11, FKBP14, FKBP15, FLCN, FLNA, FLOT1, FMN1, FMNL2, FN1, FNBP1L, FNDC3A, FNDC3B, FNIP1, FNTA, FOSL2, FOXJ3, FOXK1, FOXL1, FOXM1, FOXN3, FOXO1, FOXO3, FOXP1, FPGS, FRMD4A, FRMD5, FRMD6, FRRS1, FRS2, FSCN1, FTH1, FTO, FTSJ3, FUBP3, FYB1, FYCO1, FYN, FZD4, FZD6, FZD9, G3BP1, GABARAPL2, GABBR1, GADD45A, GALNT1, GALNT10, GALNT16, GALNT18, GALNT2, GALNT7, GAPVD1, GARRE1, GAS1, GAS6, GASK1B, GATAD2A, GATD3, GBE1, GCNT2, GDF15, GDI2, GEMIN6, GGA1, GHR, GIGYF2, GIPR, GLCCI1, GLIPR2, GLIS2, GLIS3, GLRX3, GLS, GLT8D2, GMEB2, GNAI2, GNAQ, GNAS, GNB1, GNB5, GNG2, GNPAT, GNPTAB, GOLGA4, GOLGA7, GOLGB1, GPATCH2L, GPKOW, GPR137, GPR137C, GPR162, GPR176, GPSM3, GRB10, GRB2, GREM1, GRHL1, GRIK2, GRIPAP1, GRK5, GRSF1, GSK3B, GSN, GSR, GSTO1, GTF2A1, GTF2E1, GTF2F2, GTF3A, GUCD1, GUCY1A2, GULP1, GXYLT2, HAPSTR1, HDDC3, HDGFL3, HDLBP, HEATR3, HEBP1, HECW2, HEG1, HERC3, HERC6, HES1, HEXA, HEXD, HGSNAT, HHIP, HIBCH, HINT3, HIPK3, HIVEP2, HLA-A, HLA-B, HLCS, HMCES, HMCN1, HMGA1, HMGA2, HMGB1, HMGCS1, HMGXB4, HMOX2, HNRNPA2B1, HNRNPC, HNRNPDL, HNRNPH3, HNRNPK, HNRNPL, HNRNPU, HNRNPUL1, HOMER1, HOOK2, HOXB3, HOXC5, HOXC8, HPS6, HRH1, HS2ST1, HS3ST1, HSP90AA1, HSP90AB1, HSPA1A, HSPA1L, HSPB8, HTR7, ICAM1, IDH3A, IDH3B, IER3, IER5, IFFO2, IFIT3, IFNAR1, IFNGR2, IFT122, IFT140, IFT46, IGF2BP2, IGF2R, IGFBP3, IGFBP4, IKBKB, IKBKG, IKZF2, IL10RB, IL13RA1, IL16, IL17RA, IL17RD, IL20RB, IL32, IL34, IL4I1, IL4R, IL6R, IL6ST, ILF3, ING1, INKA2, INPP5A, INPP5B, INPP5F, INTS3, IPO9, IPPK, IQGAP1, IQSEC2, IRAG1, IRF2, IRF2BP2, ISG20L2, ISM1, ISOC1, ISOC2, IST1, ISY1, ITGA1, ITGA11, ITGA4, ITGB1, ITGB1BP1, ITGB5, ITGBL1, ITPK1, ITPKB, ITPR2, ITPRID2, ITSN1, IVD, IWS1, JADE1, JADE2, JAGN1, JAK1, JARID2, JAZF1, JCAD, JDP2, JMJD6, JUND, JUP, KANSL3, KAT6A, KBTBD2, KBTBD4, KCMF1, KCNK2, KCNN3, KCNS3, KCTD10, KCTD11, KCTD16, KCTD9, KDM1A, KDM2A, KDM3A, KDM3B, KDM4B, KDM5A, KGD4, KHNYN, KIAA0232, KIAA1217, KIAA1328, KIAA1671, KIF13A, KIF1B, KIF22, KIRREL1, KIRREL3, KLF10, KLF12, KLF13, KLF6, KLF7, KLF9, KLHL21, KLHL29, KLHL36, KLHL5, KMT2C, KMT2E, KMT5A, KMT5B, KMT5C, KRIT1, KRT80, KYNU, L1CAM, LAMA2, LAMA3, LAMA4, LAMB1, LAMC1, LAMC2, LAMP3, LARGE1, LARP1, LARP1B, LARP4B, LARP7, LASP1, LATS2, LAYN, LBH, LCOR, LDB2, LDLRAD3, LDLRAD4, LEF1, LEMD2, LEPROTL1, LHFPL2, LHFPL6, LHX9, LIF, LIMA1, LIMS2, LIPA, LITAF, LMNA, LMNTD1, LMO4, LMOD1, LNX1, LNX2, LONRF1, LPAR1, LPAR3, LPCAT1, LPXN, LRCH1, LRCH3, LRIG1, LRP12, LRRC14, LRRC7, LRRC75A, LRRC8A, LRRC8C, LRRFIP1, LSAMP, LSS, LTBP1, LTBP4, LTBR, LUC7L, LUZP2, LYPD6, LYPLAL1, LYRM4, LZTR1, LZTS2, MAD1L1, MAFG, MAGOH, MALT1, MAMDC2, MAML1, MAML2, MAMLD1, MAN1A1, MAN1A2, MANBA, MANBAL, MAP1B, MAP2K1, MAP2K3, MAP2K4, MAP3K7, MAP3K8, MAP3K9, MAP4, MAP4K3, MAP4K4, MAP7, MAP7D1, MAPK1, MAPK14, MAPK8, MAPKAP1, MAPKAPK2, MAPKAPK3, MAPRE1, MAPRE3, MARCKS, MARF1, MARK3, MAST4, MASTL, MATN2, MAZ, MB21D2, MBD3, MBD5, MBNL1, MCC, MCEE, MCF2L2, MCFD2, MCL1, MCMBP, MCTP1, MDC1, MEAK7, MECOM, MECR, MED12L, MED13, MED13L, MED18, MED27, MED28, MED29, MED8, MEF2A, MEGF10, MEGF6, MEIS1, MESD, MET, METRNL, METTL13, METTL16, METTL3, METTL4, MEX3A, MEX3C, MFAP3, MFGE8, MFHAS1, MFSD11, MGAT5, MGLL, MIB1, MICAL2, MICALL1, MICU3, MIDEAS, MIDN, MIEF1, MIER2, MIPEP, MITD1, MITF, MKLN1, MKNK2, MKRN2, MLF2, MLLT1, MLXIP, MMP1, MMP16, MN1, MOAP1, MOB1B, MOB3A, MORF4L1, MORF4L2, MOXD1, MPDU1, MPHOSPH10, MPLKIP, MPZL1, MRC2, MRPL13, MRPL33, MRPL37, MRPL44, MRPS22, MRPS24, MRRF, MSH2, MSI2, MSL1, MSN, MSRB2, MSRB3, MSTO1, MTBP, MTCL1, MTCL2, MTDH, MTHFD1, MTHFD1L, MTHFR, MTMR10, MTMR2, MTMR6, MTMR7, MTRR, MTURN, MVB12B, MXD3, MXRA7, MYEOV, MYH9, MYL12A, MYLK, MYLK2, MYO10, MYO1B, MYO1C, MYO1D, MYO1E, MYO5B, MYOF, N4BP1, N4BP2L1, NAA15, NAA20, NAA50, NAALADL2, NAB1, NACC2, NALCN, NALF1, NAP1L1, NAP1L4, NARF, NARS1, NAT10, NAV1, NAV2, NBAS, NBEAL1, NCAM2, NCBP1, NCEH1, NCK1, NCK2, NCOA1, NCOA2, NCOA6, NCOR2, NDNF, NDST1, NDUFA10, NDUFAF1, NDUFAF4, NDUFAF6, NDUFB3, NDUFC1, NDUFS3, NECAP1, NECAP2, NECTIN1, NEDD4, NEDD9, NEGR1, NEK6, NELFA, NELFCD, NEO1, NFAT5, NFATC3, NFIB, NFIC, NFIX, NFKB1, NFKB2, NFKBIA, NFKBIE, NFKBIZ, NGF, NHS, NIBAN2, NIPAL2, NIPBL, NLK, NLN, NME4, NME7, NMI, NMNAT2, NMT2, NOL10, NOL9, NOP58, NOTCH2, NPAS2, NPHP3, NR1D2, NR2F2, NR3C1, NRAS, NRCAM, NRDC, NREP, NRF1, NRG1, NRP1, NRP2, NRXN3, NSD2, NSFL1C, NSL1, NSMAF, NSMCE2, NSUN3, NT5C2, NT5DC3, NTHL1, NTM, NTN1, NUAK1, NUAK2, NUCB2, NUDCD3, NUDT15, NUDT5, NUF2, NUFIP2, NUMA1, NUP155, NUP214, NUP58, NUP88, NXN, NYNRIN, OAS3, OBSCN, ODR4, OLA1, OPA3, OPTN, ORC3, ORMDL2, OSBPL2, OSBPL6, OSGIN2, OTUD5, OTULINL, OXLD1, P3H2, P4HA2, PA2G4, PABPC1, PABPC1L, PABPC4, PAF1, PAG1, PALLD, PAN2, PAN3, PANX1, PAPPA, PAPSS2, PAQR5, PARD3B, PARP1, PARVB, PATZ1, PAXBP1, PBX1, PBX2, PC, PCBP1, PCBP2, PCDH7, PCDH9, PCDHGA1, PCDHGA3, PCDHGA4, PCDHGA6, PCDHGA9, PCDHGB1, PCDHGB2, PCDHGB7, PCDHGC3, PCLO, PCNX1, PCNX2, PCNX4, PCTP, PCYT1A, PDCD7, PDE10A, PDE12, PDE3A, PDE4D, PDE5A, PDE7A, PDE7B, PDE8A, PDGFC, PDGFD, PDGFRA, PDGFRL, PDHX, PDIA5, PDLIM1, PDLIM2, PDLIM3, PDLIM4, PDLIM5, PDLIM7, PDP1, PDZD2, PDZRN3, PEAK1, PEDS1, PFKFB3, PFN1, PGAM1, PGAP1, PGM2L1, PGRMC2, PGS1, PHACTR2, PHACTR4, PHF13, PHF2, PHF21A, PHKA2, PHKB, PHLDB2, PHLPP1, PHTF2, PI4K2B, PI4KA, PID1, PIEZO1, PIEZO2, PIGN, PIGX, PIK3C2A, PIK3CA, PIK3R1, PINK1, PIP4K2A, PIP4K2B, PIR, PISD, PITPNA, PJA2, PKD1, PKD1L1, PKD2, PKDCC, PKIG, PKM, PKNOX2, PKP4, PLAAT3, PLAG1, PLAU, PLAUR, PLCB1, PLCB3, PLCB4, PLCE1, PLCG1, PLCL2, PLCXD2, PLCXD3, PLEKHA4, PLEKHA6, PLEKHA8, PLEKHG3, PLEKHO1, PLEKHO2, PLK3, PLXNA2, PLXNA4, PLXNB2, PMF1, PNISR, PNPLA3, POC1A, POGZ, POLA2, POLM, POLQ, POLR1C, POLR1D, POLR3GL, POLRMT, POMGNT1, POMP, POU2F2, PPARA, PPFIA1, PPFIBP1, PPID, PPIF, PPIH, PPM1B, PPM1G, PPM1H, PPM1M, PPOX, PPP1CA, PPP1R13B, PPP1R15A, PPP1R3B, PPP2R1B, PPP2R2A, PPP2R5E, PPP3R1, PPP4C, PPP4R3A, PPP6R3, PPTC7, PRDM10, PRDM2, PRDX1, PRELID1, PREPL, PREX1, PRICKLE1, PRICKLE2, PRIM2, PRIMPOL, PRKAB2, PRKAG2, PRKAR1A, PRKAR2A, PRKCA, PRKD1, PRKDC, PRKG1, PRMT3, PROSER2, PRPF3, PRPF38B, PRPSAP2, PRRX2, PRSS21, PSAP, PSAT1, PSEN1, PSEN2, PSKH1, PSMA7, PSMB7, PSMD1, PSME4, PSORS1C1, PSPH, PTBP1, PTCH1, PTEN, PTGES3L, PTGFRN, PTHLH, PTK2, PTMA, PTMS, PTP4A2, PTPN11, PTPN12, PTPRB, PTPRG, PTPRJ, PTPRK, PTPRM, PTPRQ, PTRH1, PTX3, PXDC1, PXDN, PXK, QTRT1, R3HDM2, RAB11A, RAB11FIP5, RAB13, RAB24, RAB27B, RAB31, RAB32, RAB35, RAB3D, RAB9A, RABAC1, RABEP1, RABGAP1, RABL3, RAC1, RACK1, RAD23B, RAD51, RALA, RALB, RALY, RAP1B, RAP1GAP, RAPGEF1, RAPGEF2, RAPGEF4, RAPGEF5, RAPGEF6, RAPH1, RARA, RARB, RASD2, RASGRP1, RASGRP3, RASL11A, RASSF5, RAVER1, RBM15, RBM19, RBM33, RBMS1, RBMS3, RBPJ, RBPMS, RCAN1, RCC2, RCHY1, RCN1, RCOR1, RDH11, RDX, RECK, RECQL4, RELA, RELB, RELL1, REPIN1, RERE, RERG, REV3L, RFC1, RFX8, RGL1, RGS12, RGS3, RGS6, RHBDD2, RHNO1, RHOA, RHOBTB3, RIC1, RICTOR, RILPL2, RIN2, RIN3, RIOX2, RMI1, RND1, RND3, RNF130, RNF144A, RNF144B, RNF145, RNF180, RNF185, RNF213, RNF38, RNLS, ROBO1, ROBO2, ROBO4, ROCK1, ROR1, ROS1, RPAIN, RPAP3, RPL10A, RPL19, RPL26, RPL3, RPL30, RPL35, RPL36, RPL37A, RPL38, RPL39L, RPL6, RPL7, RPL7A, RPS25, RPS6KA1, RPS6KA2, RPS6KA4, RPS6KA5, RPS9, RPTOR, RRAS, RRP1B, RSPRY1, RSRP1, RTEL1, RTL3, RTTN, RUNX1, RUNX1T1, RUVBL1, RYK, S100A10, S100A11, S100A13, S1PR3, SACS, SAFB, SAFB2, SAMD12, SAMD4A, SAMD9, SAR1A, SATB1, SBNO1, SBNO2, SCAF1, SCAMP2, SCAND1, SCD5, SCMH1, SCP2, SCRN1, SDC4, SDF4, SDK1, SEC22C, SEC23IP, SEC24D, SEC61A1, SECISBP2, SEL1L, SEL1L3, SELENOS, SEMA3A, SEMA3C, SEMA3D, SEMA3F, SEMA4F, SEMA5A, SEMA7A, SENP5, SEPHS1, SERGEF, SERPINE1, SERPINH1, SERTAD2, SETBP1, SETD3, SETD5, SETD9, SF3B1, SF3B2, SFPQ, SGCD, SGCE, SGIP1, SGMS1, SGPL1, SGPP1, SGTB, SH2B3, SH2D4A, SH3BGRL2, SH3BP2, SH3BP4, SH3GL1, SH3PXD2A, SH3PXD2B, SH3RF2, SH3RF3, SH3TC1, SHARPIN, SHROOM2, SHROOM3, SHTN1, SIAH2, SIK2, SIM2, SIMC1, SIPA1L2, SIPA1L3, SIRAL2, SIX5, SKIL, SKP1, SLAIN2, SLC11A2, SLC12A4, SLC17A5, SLC1A1, SLC1A7, SLC20A2, SLC22A5, SLC25A22, SLC25A32, SLC25A43, SLC2A1, SLC2A13, SLC2A8, SLC30A9, SLC31A1, SLC35G1, SLC37A3, SLC38A1, SLC38A2, SLC39A10, SLC39A11, SLC39A14, SLC39A8, SLC41A2, SLC43A2, SLC44A1, SLC4A1AP, SLC4A4, SLC4A7, SLC75A1, SLC7A6, SLC7A8, SLC8A1, SLC9A1, SLC9A6, SLC9A8, SLCO2A1, SLCO3A1, SLFN5, SLMAP, SMAD2, SMAD3, SMAD6, SMAP2, SMARCD3, SMC2, SMCHD1, SMCO4, SMG5, SMG9, SMIM14, SMURF1, SMYD3, SNAP23, SND1, SNRPA1, SNTA1, SNX15, SNX18, SNX24, SNX27, SNX29, SNX8, SNX9, SOCS5, SOD2, SORBS2, SORCS2, SORL1, SOS1, SOX9, SP110, SP140, SPARC, SPATA6L, SPECC1, SPECC1L, SPEG, SPIDR, SPOCK1, SPRED2, SPRING1, SPRY1, SPSB1, SPTBN1, SPTLC1, SQLE, SQSTM1, SRC, SRCAP, SREK1, SRGAP3, SRSF7, SS18L1, SSBP4, SSH1, SSH2, SSPN, SSRP1, SSUH2, ST13, ST3GAL1, ST3GAL2, ST3GAL3, ST6GALNAC3, ST7, STAC, STAG1, STARD8, STAT3, STAU2, STC2, STEAP1B, STIMATE-MUSTN1, STK24, STK32C, STK38, STK39, STK40, STMN1, STRN, STT3B, STX12, STX16, SUFU, SUGCT, SULF1, SUMF1, SUMO2, SUMO3, SUPT16H, SURF4, SUSD6, SUV39H2, SVEP1, SVIL, SWAP70, SYMPK, SYNCRIP, SYNE1, SYNJ2, SYNPO, SYNPO2, SYTL2, SZT2, TAB1, TAB2, TAB3, TACC1, TADA2A, TAF1, TAF12, TAF4B, TANC1, TANC2, TANK, TAOK1, TAOK2, TAPBP, TAX1BP1, TBC1D1, TBC1D14, TBC1D22A, TBC1D22B, TBC1D2B, TBC1D5, TBC1D8, TBK1, TBX2, TBX3, TCF12, TCF4, TCF7L2, TCHP, TCOF1, TDO2, TEAD1, TECPR1, TECPR2, TELO2, TENM3, TESK2, TET2, TET3, TEX2, TFB2M, TFE3, TFEB, TG, TGFB1, TGFB2, TGFBI, TGFBR2, TGFBR3, TGM2, TGOLN2, THAP4, THBS1, THSD4, THUMPD2, TIAM1, TICAM1, TIMM29, TIMP1, TIMP2, TJP2, TLE1, TLE4, TLK1, TLN1, TLN2, TLR1, TM2D2, TM2D3, TM4SF1, TM9SF4, TMC7, TMED2, TMEM119, TMEM131, TMEM132A, TMEM14A, TMEM14B, TMEM150C, TMEM156, TMEM165, TMEM171, TMEM182, TMEM184B, TMEM218, TMEM223, TMEM245, TMEM248, TMEM44, TMEM45A, TMEM63C, TMEM87B, TMEM8B, TMTC1, TNC, TNFAIP2, TNFAIP8, TNFRSF10A, TNFRSF10B, TNFSF12, TNIK, TNIP1, TNKS2, TNPO1, TNPO3, TNRC6A, TNRC6C, TNS1, TNS3, TOB2, TOP2B, TOR1AIP1, TOR1B, TOX4, TP53, TP53I11, TP53I3, TPCN1, TPD52L1, TPM1, TPM4, TPP2, TPST1, TRA2B, TRABD2A, TRAF2, TRAK1, TRAM2, TRAP1, TRAPPC4, TRAPPC9, TRERF1, TRIB2, TRIM2, TRIM32, TRIM37, TRIM38, TRIM47, TRIM56, TRIM6, TRIP12, TRIR, TRMT9B, TRPC4, TRRAP, TSC22D3, TSPAN18, TSPAN3, TSPAN5, TTC17, TTC28, TTC7A, TTLL11, TTLL4, TTLL7, TUBA1C, TUBB6, TUBGCP2, TUFT1, TUT7, TWF1, TXLNA, TXN2, TXNDC5, TXNDC9, TXNIP, TXNL4A, TXNRD1, TYK2, UBAC2, UBALD2, UBASH3B, UBC, UBE2D3, UBE2E2, UBE2F, UBE2G1, UBE2G2, UBE2H, UBE2I, UBE2J2, UBE3B, UBL3, UBP1, UBR4, UBTF, UBXN1, UBXN11, UBXN7, UGCG, UNC5C, UQCC1, UQCC6, URB1, URGCP, USP10, USP22, USP24, USP25, USP31, USP4, USP40, USP46, USP47, USP53, USP9X, UST, UTP11, UTP4, UTRN, VAC14, VANGL1, VASN, VAV3, VCL, VEGFC, VEZT, VGLL4, VIM, VIRMA, VMA21, VMP1, VOPP1, VPS13B, VPS13D, VPS29, VPS35L, VPS37B, VPS41, VPS9D1, VSTM2L, VTI1B, VWA8, WAC, WARS1, WASF2, WASL, WBP11, WDFY2, WDPCP, WDR37, WDR6, WDR74, WDR81, WIPI1, WIZ, WLS, WNT5A, WRAP53, WSB2, WTAP, WWC2, WWTR1, XDH, XKR6, XPC, XPNPEP1, XPO6, XRCC6, XRN2, XXYLT1, XYLT1, YAE1, YAF2, YAP1, YIPF2, YIPF3, YME1L1, YPEL5, ZBED11, ZBTB22, ZBTB35, ZBTB38, ZBTB40, ZBTB43, ZBTB7B, ZC3H12A, ZC3H12C, ZC3H15, ZC3H18, ZC3HAV1, ZDHHC1, ZDHHC13, ZDHHC14, ZDHHC7, ZER1, ZFP36, ZFP36L1, ZFP64, ZFP91, ZFPM2, ZFR, ZFYVE9, ZGPAT, ZKSCAN1, ZMIZ1, ZMYND8, ZNF18, ZNF276, ZNF302, ZNF365, ZNF407, ZNF462, ZNF511, ZNF529, ZNF532, ZNF546, ZNF605, ZNF608, ZNF609, ZNF623, ZNF641, ZNF672, ZNF703, ZNF704, ZNF710, ZNF772, ZNF775, ZNF787, ZSWIM4, ZYG11B
Column: 41467_2019_11510_MOESM8_ESM.xlsx-Significant_Hs578T_-_NFkB-Gene_Name
Caption: genes DE upon PAK4 knockdown (Fig. 5a and Supplementary Fig. 5a and Supplementary Data **5 an**)  Supplementary Data 5

Genes (972): ABCA5, ABCC5, ABCF1, ABHD17A, ABI3BP, ABL1, ACADM, ACO1, ACTN4, ACTR3, ADAM12, ADAM17, ADAR, ADNP, ADRM1, ADSS2, AGPAT4, AKIP1, AKIRIN2, AKR1B1, ALDH1A3, ALDH3A2, ALMS1, ALPK2, ANGPT1, ANKHD1, ANKIB1, ANKRD13D, ANKRD44, ANKRD9, ANO6, ANXA11, ANXA2, AP2A2, AP2M1, AP3M1, ARAP1, ARF3, ARHGAP22, ARHGEF28, ARIH1, ARL2, ARL5B, ARL6IP6, ARMC5, ARPC1A, ARPC5L, ASCC2, ASF1A, ASPH, ATF4, ATF5, ATG14, ATG16L1, ATG16L2, ATG4A, ATG7, ATP2B4, ATP5PD, ATP6V1A, ATP9A, ATXN10, ATXN7L3, AVPR2, AXL, AZI2, B3GLCT, B4GALT5, BABAM2, BAD, BAG6, BBX, BCAR3, BCL2, BCL6, BDKRB1, BIRC2, BIRC3, BIRC6, BMI1, BMS1, BOD1, BRWD1, BTAF1, C12orf75, C16orf95, C19orf53, C1RL, C1S, C1orf198, CAB39, CACNB2, CAPNS1, CAPRIN1, CAPZB, CARS2, CAVIN1, CBX3, CCDC137, CCDC57, CCDC85B, CCDC88A, CCDC97, CCNL1, CCR10, CCT6A, CD82, CDC123, CDC27, CDC37, CDC42BPB, CDCA5, CDK5R1, CDK5RAP1, CDK5RAP2, CDKN1C, CDV3, CEBPB, CELF1, CEMIP2, CENPN, CEP120, CEP162, CEP350, CEP57L1, CEP89, CFAP251, CFDP1, CHCHD3, CHD8, CHKA, CHLSN, CHMP7, CHTOP, CIP2A, CIRBP, CLIC1, CLIC4, CLNS1A, CLOCK, CLPB, CLPX, CLUH, CLVS1, CMTR1, CNBP, CNIH1, CNN3, CNST, CNTNAP1, CNTROB, COA1, COL24A1, COL27A1, COL6A2, COMMD10, COPB1, COPRS, COTL1, CPOX, CPPED1, CREBBP, CRIM1, CRISPLD2, CSF1, CSNK1A1, CSNK1G2, CSNK2A1, CSRNP2, CSTF2, CTBP2, CTCF, CTDSP2, CTHRC1, CTNNBL1, CUL2, CUL3, CXCL8, CYBRD1, CYC1, CYLD, CYP26B1, DAXX, DCBLD1, DCLK2, DCTN2, DCUN1D1, DDX10, DDX39A, DDX3X, DEAF1, DEF6, DENND4A, DGKD, DGLUCY, DHCR7, DHX30, DHX38, DLG4, DMXL2, DNAJB6, DNAJC4, DNAJC7, DNER, DNMT1, DOCK10, DOCK2, DOK3, DPH6, DRAM1, DRAP1, DST, DTWD1, DUT, DYNC1H1, DYNLRB1, DYRK1A, DZIP3, E2F1, EBF3, EBNA1BP2, ECPAS, EDEM1, EED, EEF1A1, EEF2, EFHD2, EGFR, EIF2B5, EIF2S3, EIF3H, EIF4A2, EIF5, EIF5A, ELAVL1, ELK3, ELK4, ELL, ELOVL5, ELP3, EML1, ENO3, ENOX1, EPAS1, EPB41L1, EPB41L2, ERC1, ERCC6L, ERI2, ETS1, EVA1C, EXOC2, EXOC4, EXTL3, FAAP20, FAHD2A, FAM168B, FAM193B, FAM199X, FAM53B, FANCC, FAP, FARS2, FBXL13, FBXO11, FBXO32, FDFT1, FDXR, FHAD1, FKBP15, FLCN, FLNA, FMN1, FMNL2, FNIP1, FOSL2, FOXJ3, FOXK1, FOXL1, FOXM1, FOXO3, FOXP1, FPGS, FRMD6, FRS2, FTH1, FTSJ3, FUBP3, FYB1, G3BP1, GABARAPL2, GADD45A, GALNT10, GAPVD1, GAS1, GASK1B, GATD3, GDF15, GEMIN6, GGA1, GIGYF2, GLCCI1, GLRX3, GLS, GMEB2, GNAI2, GNB1, GNPAT, GPATCH2L, GPKOW, GPSM3, GRB10, GREM1, GRIPAP1, GRSF1, GSR, GSTO1, GTF2A1, GTF2F2, GTF3A, HAPSTR1, HDDC3, HEATR3, HEBP1, HERC3, HEXA, HEXD, HIBCH, HIVEP2, HLA-A, HMCES, HMGA1, HMGB1, HMGCS1, HMGXB4, HNRNPA2B1, HNRNPC, HNRNPDL, HNRNPH3, HNRNPK, HNRNPL, HNRNPU, HNRNPUL1, HOOK2, HOXB3, HOXC5, HSP90AA1, HSP90AB1, HSPA1A, HSPA1L, HSPB8, ICAM1, IDH3B, IFIT3, IFT122, IFT140, IKBKB, IL10RB, IL16, IL20RB, IL32, IL34, IL4I1, ILF3, ING1, INPP5B, INTS3, IPO9, IQGAP1, IRF2, IRF2BP2, IST1, ISY1, ITGB1BP1, ITPKB, ITPR2, ITSN1, IWS1, JADE2, JAK1, JARID2, JAZF1, JMJD6, JPT2, KANSL3, KAT14, KBTBD4, KCTD10, KDM1A, KDM2A, KDM3A, KDM3B, KDM5A, KGD4, KIAA0232, KIF22, KIRREL1, KLF10, KLF6, KLF9, KLHL21, KYNU, L1CAM, LAMC2, LARP1, LARP4B, LARP7, LASP1, LATS2, LEMD2, LHFPL2, LIF, LIMA1, LIPA, LMNA, LMO4, LPAR1, LPXN, LRCH1, LRCH3, LRP12, LRRC14, LRRC75A, LRRFIP1, LSS, LTBP4, LTBR, LUC7L, LYPD6, LYPLAL1, LYRM4, LZTR1, LZTS2, MAD1L1, MAGOH, MAIP1, MALT1, MAMDC2, MAML1, MAML2, MANBAL, MAP2K1, MAP4, MAP4K4, MAP7D1, MAPKAP1, MAPKAPK3, MAPRE1, MAPRE3, MARCHF7, MARF1, MASTL, MBD3, MBNL1, MCMBP, MCTP1, MED13L, MED18, MED27, MED8, MEGF6, MESD, METTL13, METTL16, METTL3, METTL4, MEX3A, MFSD11, MGAT5, MIB1, MIDEAS, MIDN, MIEF1, MIPEP, MITD1, MKNK2, MKRN2, MLF2, MLLT1, MMP1, MOB1B, MORF4L1, MORF4L2, MPHOSPH10, MPLKIP, MRC2, MRPL13, MRPL33, MRPL37, MRPL44, MRPS22, MRRF, MSH2, MSL1, MTBP, MTDH, MTHFD1, MTHFR, MTMR2, MTMR6, MTMR7, MTRR, MXD3, MYEOV, MYH9, MYL12A, MYLK, MYO1B, MYO1E, MYOF, N4BP1, NAA15, NAA20, NAA50, NAB1, NACC2, NAP1L1, NAP1L4, NARS1, NAT10, NBEAL1, NCBP1, NDUFA10, NDUFAF1, NDUFAF4, NDUFAF6, NDUFB3, NDUFC1, NDUFS3, NECAP2, NEDD4, NELFA, NELFCD, NFIX, NFKB1, NFKB2, NFKBIA, NFKBIE, NIBAN2, NIPBL, NMI, NMNAT2, NOL10, NOL9, NOP58, NR1D2, NR3C1, NRAS, NRCAM, NRDC, NRF1, NRP1, NSD2, NSFL1C, NSL1, NSMAF, NSMCE2, NSUN3, NTHL1, NTM, NUDCD3, NUDT15, NUDT5, NUF2, NUFIP2, NUMA1, NUP155, NUP58, NUP88, NYNRIN, OAS3, OBSCN, OLA1, OPTN, ORC3, OSBPL2, OXLD1, PA2G4, PABPC1L, PABPC4, PAF1, PAN2, PANX1, PARVB, PATZ1, PAXBP1, PBX2, PCBP1, PCBP2, PCDH9, PCNX1, PCYT1A, PDCD7, PDE12, PDE3A, PDE7B, PDGFD, PDGFRA, PDHX, PFKFB3, PFN1, PGS1, PHF13, PHKB, PHLPP1, PI4K2B, PI4KA, PIEZO1, PIK3C2A, PIK3R1, PIR, PISD, PKD1L1, PLCB3, PLCG1, PLEKHA6, PLEKHO2, PLXNB2, PMF1, PNPLA3, POC1A, POGZ, POLA2, POLM, POLQ, POLR1C, POLR1D, POLRMT, POMP, PPID, PPIF, PPIH, PPM1G, PPP1CA, PPP2R1B, PPP2R2A, PPP2R5E, PPP3R1, PPP4C, PPP4R3A, PPP6R3, PRDM10, PRDX1, PRELID1, PREPL, PRICKLE2, PRIM2, PRIMPOL, PRKAB2, PRKAR1A, PRKAR2A, PRKD1, PRKDC, PRMT3, PRPF3, PRPF38B, PSAP, PSAT1, PSMA7, PSMB7, PSMD1, PTBP1, PTEN, PTMA, PTP4A2, PTPN11, PTPN12, PTPRQ, PTX3, PWWP3A, QTRT1, RAB11A, RAB31, RAB32, RAB35, RAB3D, RABEP1, RABL3, RAC1, RACK1, RAD23B, RAD51, RALB, RALY, RAP1GAP, RARA, RARB, RAVER1, RBM15, RBM19, RBM33, RBMS1, RCAN1, RCC2, RCHY1, RCOR1, RDX, RECQL4, RELA, RELB, REPIN1, RERG, RFC1, RFX8, RGS12, RGS3, RHOA, RICTOR, RILPL2, RIN2, RMI1, RND3, RNF130, RNF213, RNF38, ROBO4, ROCK1, ROR1, ROS1, RPAP3, RPL10A, RPL19, RPL26, RPL3, RPL30, RPL35, RPL36, RPL37A, RPL38, RPL39L, RPL6, RPL7, RPL7A, RPS25, RPS6KA1, RPS6KA4, RPS9, RPTOR, RRP1B, RTEL1, RTTN, S1PR3, SAFB, SAFB2, SBNO1, SBNO2, SCAMP2, SCAND1, SCRN1, SDC4, SEC22C, SEC23IP, SEM1, SEMA3C, SEMA3F, SENP5, SEPHS1, SEPTIN9, SF3B1, SFPQ, SGPL1, SGPP1, SH2B3, SH3BP2, SH3GL1, SH3TC1, SHROOM2, SIPA1L3, SIRAL2, SIX5, SKP1, SLC12A4, SLC1A1, SLC25A32, SLC39A10, SLC39A14, SLC43A2, SLC44A1, SLC4A1AP, SLC4A7, SLC75A1, SLC7A8, SLC9A6, SLCO3A1, SLFN5, SMAP2, SMC2, SMCHD1, SMG5, SMG9, SMURF1, SMYD3, SNRPA1, SNX18, SNX8, SNX9, SP110, SP140, SPECC1, SPECC1L, SPEG, SPOCK1, SPRING1, SPSB1, SQLE, SQSTM1, SREK1, SRSF7, SSBP4, SSRP1, ST13, STAG1, STAT3, STAU2, STIMATE-MUSTN1, STK24, STK32C, STMN1, STRN, STX16, SUGCT, SUMO2, SUMO3, SUPT16H, SURF4, SWAP70, SYMPK, SYNCRIP, SZT2, TAB1, TAF1, TAF12, TANC1, TANK, TAOK2, TAPBP, TAX1BP1, TBC1D14, TBC1D22A, TBC1D5, TBC1D8, TBK1, TBX3, TCF12, TCHP, TDO2, TEAD1, TELO2, TFB2M, TFE3, TG, TGM2, THAP4, THBS1, THUMPD2, TIMM29, TIMP2, TJP2, TLE4, TLK1, TLN1, TLN2, TM2D3, TMED2, TMEM119, TMEM131, TMEM132A, TMEM14A, TMEM14B, TMEM218, TNFAIP2, TNIP1, TNKS2, TNPO1, TNPO3, TNRC6A, TOB2, TOP2B, TOR1B, TP53, TP53I3, TPM1, TPM4, TRA2B, TRAF2, TRAP1, TRAPPC4, TRERF1, TRIB2, TRIM2, TRIM32, TRIM37, TRIM47, TRIM6, TRIP12, TRIR, TRRAP, TUBA1C, TUBB6, TUBGCP2, TUT7, TWF1, TXLNA, TXNDC9, TXNRD1, TYK2, UBC, UBE2D3, UBE2G1, UBE2G2, UBE2H, UBE2I, UBE2J2, UBP1, UBR4, UBTF, UBXN1, UBXN7, URB1, URGCP, USP24, USP25, USP4, USP40, UTP11, UTP4, VAV3, VCL, VGLL4, VIM, VIRMA, VPS29, VPS35L, VPS37B, VPS9D1, WAC, WDFY2, WDR37, WDR6, WDR74, WDR81, WRAP53, WTAP, XDH, XPC, XRCC6, XRN2, YAP1, YME1L1, ZBTB35, ZBTB38, ZBTB40, ZBTB43, ZC3H12A, ZC3H15, ZC3H18, ZC3HAV1, ZDHHC1, ZFP36, ZFP36L1, ZFR, ZGPAT, ZMYND8, ZNF18, ZNF276, ZNF407, ZNF511, ZNF623, ZNF672, ZNF772, ZNF775, ZNF787
Column: 41467_2019_11510_MOESM8_ESM.xlsx-Sig_Up_Hs578T_-_NFkB-Ensembl_ID; 41467_2019_11510_MOESM8_ESM.xlsx-Sig_Up_Hs578T_-_NFkB-Ensembl_ID2
Caption: genes DE upon PAK4 knockdown (Fig. 5a and Supplementary Fig. 5a and Supplementary Data **5 an**)  Supplementary Data 5

Paper: PMC6689091 (part 3 of 4)
